Paper: PMC10729405
Source: Rummagene, which extracts columns of genes from supplementary tables. Genes are given as human symbols even where the study used another organism, and not in the table's order.

Column: 12920_2023_Article_1758.nxml--Gene_symbol
Caption: TCGA and 13 studies of LocusZoom were selected. A waterfall plot was presented for **2**  Most of the eleven variants presented were found six or more times in the TGCA or LocusZoom. In the presented LocusZoom studies, at least one variant satisfying -log10(p-value) > 5 was discoveredMYLIPMTTPSTRCPCSK9SLC22A3HSPA1LAPOA5POM121L2APOBSCARB1HNF1A
Genes (11): APOA5, APOB, HNF1A, HSPA1L, MTTP, MYLIP, PCSK9, POM121L2, SCARB1, SLC22A3, STRC
